Paper: PMC9977155
Gene lists read by software from the paper's tables and supplementary files (Rummagene). Names were converted to human gene symbols, whatever the organism studied; row order is not kept.

Column: supp_gr.277301.122_Supplemental_Table_S2.xlsx-C-Best_human_BLAST_hit
Caption: Supplemental Material
Genes (14): ASZ1, BTBD18, EXD1, FKBP6, HENMT1, MOV10L1, MYBL1, PIWIL1, PIWIL2, PLD6, TDRD1, TDRD12, TDRD9, TDRKH
